Paper: PMC11473520
Source: Rummagene, which extracts columns of genes from supplementary tables. Genes are given as human symbols even where the study used another organism, and not in the table's order.

Column: 44321_2024_118_MOESM2_ESM.pdf-0-ACD
Genes (15): ADA2 ANKRD26 BRCA1 BRCA2 BRIP1 CDAN1 CDIN1 CEBPA CSF3R CTC1 CXCR4 CYCS DCLRE1B FANCD2 USB1

Column: 44321_2024_118_MOESM2_ESM.pdf-0-DDX41
Genes (15): DKC1 DNAJC21 DNAJC3 DUT EFL1 ELANE ERBB3 ERCC4 ERCC6L2 ETV6 FANCA FANCB FANCC HOXA11 VPS45

Column: 44321_2024_118_MOESM2_ESM.pdf-0-FANCE
Genes (15): FANCF FANCG FANCI FANCL FANCM FYB1 G6PC1 G6PC3 GATA1 GATA2 GFI1 GRHL2 HAX1 PARN WAS

Column: 44321_2024_118_MOESM2_ESM.pdf-0-JAGN1
Genes (15): KIF23 KLF1 LIG4 LPIN2 MAD2L2 MECOM MPL MYSM1 NAF1 NHP2 NOP10 NPM1 PALB2 RPL35A WRAP53

Column: 44321_2024_118_MOESM2_ESM.pdf-0-POLA1
Genes (14): POT1 RAD51 RAD51C RBM8A RECQL4 RFWD3 RPL11 RPL15 RPL18 RPL26 RPL27 RPL31 SAMD9L XRCC2

Column: 44321_2024_118_MOESM2_ESM.pdf-0-RPL5
Genes (15): RPL9 RPS10 RPS17 RPS19 RPS24 RPS26 RPS27 RPS28 RPS29 RPS7 RTEL1 RUNX1 SAMD9 TYMS ZCCHC8

Column: 44321_2024_118_MOESM2_ESM.pdf-0-SBDS
Genes (12): SEC23B SHQ1 SLX4 SP1 SRP54 SRP72 STN1 TERT THPO TINF2 TP53 UBE2T

Column: 44321_2024_118_MOESM2_ESM.pdf-3-Gene
Genes (11): ADGRG4 BMX CFAP47 F8 MAGEC3 NUP62CL PFKFB1 PHF8 POLA1 RBMXL3 XPNPEP2

Column: 44321_2024_118_MOESM4_ESM.xlsx-Dataset_EV1-Unnamed_2
Genes (20): ACD CTC1 DCLRE1B DKC1 DUT GRHL2 NHP2 NOP10 NPM1 PARN POLA1 POT1 RPA1 RTEL1 TERT TINF2 TYMS USB1 WRAP53 ZCCHC8
